Paper: PMC9750584
Source: Rummagene, which extracts columns of genes from supplementary tables. Genes are given as human symbols even where the study used another organism, and not in the table's order.

Column: medi-101-e32222.nxml--Core_target_gene
Caption: The binding energies (docking affinity) of ursolic acid to core target proteins tumor protein p5**3**  The results of molecular dockingCASP3IL6MAPK8JUNTP53VEGFA
Genes (10): CASP3 IL6 JUN MAPK8 MMP9 PTGS2 STAT3 TNF TP53 VEGFA

Column: medi-101-e32222.nxml--Target
Caption: The binding energies (docking affinity) of ursolic acid to core target proteins tumor protein p5**3**  The results of molecular dockingCASP3IL6MAPK8JUNTP53VEGFA
Genes (6): CASP3 IL6 JUN MAPK8 TP53 VEGFA
